Paper: PMC9287162 (part 1 of 3)
Gene lists read by software from the paper's tables and supplementary files (Rummagene). Names were converted to human gene symbols, whatever the organism studied; row order is not kept.

Column: 41587_2022_1219_MOESM6_ESM.xlsx-pseudotime_DEG_beta_cells-Genes_differentially_expressed_along_pseudotime
Caption: the genes differentially regulated upon beta cell maturation (Supplementary Fig. 5l–m and Supplementary Table **4**)  List of genes differentially expressed across beta cell maturation pseudotime
Genes (2008): A1CF, AAK1, AASDHPPT, ABCF1, ABHD17A, ABHD3, ABLIM1, ACAP3, ACAT1, ACAT2, ACBD3, ACLY, ACR, ACSBG2, ACTB, ACTG1, ACTL9, ACTR2, ACVR1C, ACVR2B, ADAM10, ADAMTS5, ADAR, ADCY1, ADCYAP1, ADGRE1, ADGRE2, ADGRE3, ADGRL1, ADISSP, ADNP, ADORA2A, ADRA2A, AFDN, AFF4, AGFG1, AGO3, AGPAT1, AGPAT4, AGPAT5, AHCY, AIRE, AKAIN1, AKAP11, AKAP9, AKIRIN1, AKT1, ALCAM, ALDH7A1, ALDOA, ALKBH6, AMBP, AMELY, AMIGO2, AMN, ANGPT2, ANGPTL6, ANGPTL8, ANK2, ANKIB1, ANKRD11, ANKRD13B, ANKRD17, ANKRD27, ANKRD50, ANKRD54, ANKRD6, ANKS1B, ANKS4B, ANO6, ANXA11, ANXA2, ANXA5, ANXA6, ANXA7, AP1G1, AP1M2, AP2A2, AP2B1, AP3D1, APC, APOA2, APOB, APOBEC2, APOBEC3A, APOBEC3H, APOC1, APOC2, APOC3, APOC4, APOE, APOL3, APOL5, APOOL, AQP3, ARCN1, ARFGEF3, ARGLU1, ARHGAP26, ARHGAP35, ARHGAP5, ARHGAP6, ARHGAP8, ARHGEF7, ARID1A, ARID1B, ARID3A, ARIH1, ARL10, ARL5B, ARRB1, ARRDC4, ARRDC5, ASAP1, ASCL1, ASCL2, ASF1B, ASH1L, ASIC1, ASIC4, ASNS, ASPH, ATF4, ATF7IP, ATOSA, ATP11A, ATP13A3, ATP2A2, ATP2B1, ATP2B4, ATP4A, ATP5F1E, ATP5ME, ATP5MF, ATP5MJ, ATP5MK, ATP6V1A, ATP6V1E1, ATP9A, ATRX, ATXN10, ATXN7L3B, AUTS2, AXL, B2M, B3GALT1, B3GNT3, B3GNT8, B4GALT5, BAALC, BABAM1, BACE1, BAG6, BASP1, BAZ1B, BAZ2B, BBLN, BCAM, BCKDHA, BCL2L12, BCLAF1, BDP1, BID, BIK, BIRC6, BLVRB, BMP5, BORCS8-MEF2B, BPNT2, BPTF, BPY2, BPY2B, BPY2C, BRD3, BRD4, BRI3, BRI3BP, BRINP1, BRME1, BSPH1, BST2, BTBD17, BTBD3, BTG1, BTG3, C12orf57, C14orf132, C19orf38, C19orf67, C19orf84, C19orf85, C1QL1, C1orf122, C21orf140, C22orf15, C22orf23, C22orf31, C5orf24, C6orf62, CABP5, CACNA1I, CACNA2D1, CACNA2D3, CACNG2, CACNG4, CACNG8, CADM3, CADM4, CADPS, CALB2, CALCA, CALM2, CALR, CALR3, CALY, CAMK1D, CAMK2N1, CAMSAP2, CAMSAP3, CAND1, CANX, CAPN2, CAPNS1, CAPRIN1, CAPZA1, CASK, CASP14, CASTOR1, CASTOR2, CATSPERD, CBR3, CBX3, CBX5, CBX6, CCAR1, CCBE1, CCDC112, CCDC116, CCDC188, CCDC194, CCDC28A, CCDC28B, CCDC50, CCDC88A, CCL25, CCNY, CCSER1, CCT2, CCT8L2, CD14, CD22, CD24, CD276, CD320, CD37, CD5, CD63, CD70, CD72, CD74, CD81, CD9, CDC34, CDC37, CDC42, CDC42BPB, CDC42EP5, CDH1, CDH2, CDH4, CDH8, CDK12, CDK16, CDK6, CDKAL1, CDKN1A, CDKN2A, CDKN2C, CDV3, CDY1, CDY1B, CDY2A, CDY2B, CEACAM16, CEACAM18, CEACAM20, CEACAM21, CEACAM3, CEACAM4, CEACAM6, CEACAM8, CEBPD, CELF1, CELF2, CELF3, CELF4, CEND1, CENPV, CEP170, CEP350, CERS4, CERS6, CERT1, CFAP298-TCP10L, CFAP95, CFL1, CGB1, CGB2, CGB3, CGB5, CGB8, CHAF1A, CHCHD2, CHD4, CHD7, CHD8, CHD9, CHGA, CHGB, CHM, CHML, CHODL, CHP1, CHRNA3, CHRNA5, CHRNB4, CHST9, CIBAR2, CIMIP4, CIRBP, CKB, CLASP2, CLC, CLCN3, CLCN4, CLCN5, CLDN14, CLDN17, CLDN8, CLEC11A, CLEC17A, CLEC4G, CLPTM1L, CLSTN2, CLSTN3, CLTC, CMIP, CNBP, CNIH2, CNKSR3, CNRIP1, CNTN4, COL6A2, COMP, COPA, COPB1, COPS9, COTL1, COX17, COX5A, COX7A1, COX7A2L, COX7B, COXFA4, COXFA4L3, CPD, CPE, CPEB4, CPNE1, CPSF2, CREB5, CRIP2, CRMP1, CRYAA, CRYBA2, CRYBB2, CRYBB3, CRYL1, CSDE1, CSF2RB, CSGALNACT1, CSNK1A1, CSNK1E, CSRNP3, CSTB, CTBP2, CTDNEP1, CTNNB1, CTNND2, CTSB, CTSF, CTSV, CTSZ, CTXN1, CUL3, CXADR, CXCL12, CXCR4, CYB5R1, CYP2A13, CYP2A6, CYP2A7, CYP2B6, CYP2F1, CYP4F11, CYP4F12, CYP4F2, CYP4F22, CYP4F3, CYSTM1, CYYR1, DAAM1, DAZ1, DAZ2, DAZ3, DAZ4, DBN1, DBNDD1, DCAF7, DCC, DCLK1, DCTN4, DCX, DDAH2, DDB1, DDC, DDIT4, DDTL, DDX17, DDX21, DDX3X, DDX46, DDX52, DDX6, DENR, DEPDC5, DEPP1, DHCR24, DHRS7, DHX36, DHX40, DHX9, DICER1, DIPK1B, DIXDC1, DKK3, DLG5, DLGAP4, DLK1, DLL3, DMC1, DMRTC2, DMTN, DMWD, DNAJB11, DNAJB7, DNAJC10, DNAJC12, DNMT3A, DNMT3L, DOK4, DONSON, DPEP1, DPP10, DPP6, DPYSL2, DPYSL5, DSP, DST, DSTN, DTNA, DUSP16, DUSP4, DUSP8, DUT, DUXA, DVL3, DYNC1H1, DYNC1I2, DYNC1LI2, DYNLT3, DYRK1B, EBF1, EBI3, EBP, ECH1, EDARADD, EDDM13, EDEM3, EDIL3, EDN3, EEF1A1, EEF1A2, EFNA3, EGFL7, EGLN2, EID2, EIF2AK2, EIF3A, EIF3B, EIF3H, EIF4A1, EIF4A2, EIF4EBP2, EIF4G1, EIF4G2, EIF4G3, EIF5A, EIF5B, ELAVL2, ELAVL3, ELL2, ELOVL4, ELOVL5, ELSPBP1, EML2, EMP3, ENAH, ENC1, ENHO, ENO1, ENTHD1, EP300, EPM2AIP1, EPN1, EPS15, ERC1, ERFL, ERGIC3, ERO1B, ERVV-1, ERVV-2, ESD, ETNK1, ETV1, ETV2, EVA1B, EVL, EXOC3L2, EXOC5, EXOC7, EXOSC6, F10, F12, FABP3, FABP5, FADS1, FADS2, FAM131B, FAM13C, FAM162A, FAM187B, FAM227A, FAM50A, FAM89B, FARP1, FASN, FAT3, FBLIM1, FBXW11, FCAR, FCER2, FCGRT, FEM1B, FEV, FFAR1, FFAR4, FGD4, FGF12, FGFR4, FIGN, FJX1, FKBP10, FKBP1A, FKBP1B, FKBP2, FKBP8, FLYWCH2, FMNL2, FNBP1L, FNDC3A, FNDC5, FNIP2, FOXA1, FOXA2, FOXO1, FOXO3, FOXP1, FOXP2, FOXP4, FPR1, FPR2, FPR3, FRMPD4, FRY, FSCN1, FSD1, FSTL5, FTCD, FTH1, FUS, FUT5, FUZ, FXYD1, FXYD2, FXYD5, FXYD6, FYN, FZD1, FZD3, G3BP2, G6PC2, GAB4, GABBR2, GABRB3, GAD2, GADD45B, GAL3ST1, GALNT1, GALNT14, GALP, GAP43, GAPDHS, GARIN5B, GAS2L3, GBA2, GCG, GCH1, GCNT1, GDAP1, GDAP1L1, GDF1, GDF11, GEM, GET1-SH3BGR, GFPT1, GGH, GGT1, GGTLC2, GGTLC3, GHRH, GIPC3, GLCCI1, GLG1, GLS, GLTPD2, GLYCTK, GMFG, GNAI2, GNAO1, GNAQ, GNAS, GNB1, GNB2, GNG14, GNG3, GNG7, GNS, GOLGB1, GOLM1, GOPC, GP1BB, GP6, GPBAR1, GPC2, GPC3, GPC6, GPM6A, GPR137C, GPR160, GPR32, GPR4, GPRIN3, GPX3, GPX4, GPX7, GRIA4, GRIN2D, GRIN3A, GRK5, GSC2, GSE1, GSK3A, GSK3B, GSN, GSPT1, GSTO1, GSTO2, GSTT4, GTF2I, GTSE1, GUCY1A2, H1-10, H2AC25, H2AC6, H2AC8, H2BC12L, H3-3A, H4C3, HACD2, HACD3, HADH, HAMP, HAPSTR1, HAS1, HAUS5, HCN1, HDAC2, HDGF, HDGFL3, HDLBP, HECTD1, HECTD4, HEMK2, HEPACAM2, HEXB, HIBADH, HIPK2, HIPK4, HLA-A, HLA-B, HLA-C, HLA-E, HM13, HMGA1, HMGB2, HMGCR, HMGCS1, HMGN1, HMGXB4, HNF4A, HNRNPA0, HNRNPA3, HNRNPAB, HNRNPD, HNRNPH1, HNRNPU, HNRNPUL1, HOOK1, HORMAD2, HPCA, HPRT1, HRC, HRK, HS3ST1, HS3ST5, HS6ST2, HSBP1L1, HSFY1, HSFY2, HSP90B1, HSPA4, HSPA5, HSPB1, HSPBP1, HSPH1, HTATSF1, HUWE1, HYOU1, IAPP, IBTK, ICAM3, ICAM5, ID1, ID3, IDH1, IDH2, IER3, IER3IP1, IFI6, IFNL1, IFNL2, IFNL3, IGDCC3, IGF1R, IGF2, IGF2BP1, IGF2BP2, IGF2BP3, IGFBP2, IGFBP3, IGFBP5, IGFBP7, IGFBPL1, IGFL1, IGFL3, IGL, IGLL1, IGLL5, IGSF23, IGSF5, IGSF9, IL11, IL12RB1, IL17RA, IL17REL, IL20RA, IL2RB, IL4I1, ILF3, IMMP2L, INA, INHBB, INPP5F, INS, INSM1, IPO9, IRAK1, IREB2, IRF2BP2, IRF2BPL, IRGC, IRGQ, ISCU, ISL1, ISOC2, ISX, ITGA1, ITGB1, ITGB2, ITGB8, ITM2A, JARID2, JMJD1C, JPT1, JUN, JUNB, JUND, JUP, KALRN, KANK3, KANSL1, KASH5, KCNA7, KCNB2, KCNE1, KCNE2, KCNH6, KCNK1, KCNK17, KCNMA1, KCNN4, KCTD12, KCTD16, KDELR1, KDM5A, KDM5B, KDM6B, KHDRBS1, KHSRP, KIAA0232, KIAA0930, KIAA1549, KIAA1549L, KIDINS220, KIF12, KIF19, KIF1A, KIF1B, KIF21A, KIF3A, KIF3C, KIF5A, KIF5B, KIF5C, KIR2DL1, KIR2DL3, KIR2DL4, KIR3DL1, KIR3DL2, KIR3DL3, KLC1, KLC3, KLF1, KLF2, KLF6, KLHDC7B, KLHDC8B, KLHL23, KLHL9, KLK1, KLK11, KLK14, KLK15, KLK2, KLK3, KLK4, KLK5, KLK6, KLK7, KLK8, KLK9, KMT2A, KMT2C, KMT5B, KPNA2, KPNA3, KPNA4, KPNB1, KRT19, KRT8, KRTAP10-1, KRTAP10-10, KRTAP10-11, KRTAP10-12, KRTAP10-2, KRTAP10-3, KRTAP10-4, KRTAP10-5, KRTAP10-6, KRTAP10-7, KRTAP10-8, KRTAP10-9, KRTAP11-1, KRTAP12-1, KRTAP12-2, KRTAP12-3, KRTAP12-4, KRTAP13-1, KRTAP13-2, KRTAP13-3, KRTAP13-4, KRTAP15-1, KRTAP19-1, KRTAP19-2, KRTAP19-3, KRTAP19-4, KRTAP19-5, KRTAP19-6, KRTAP19-7, KRTAP19-8, KRTAP20-1, KRTAP20-2, KRTAP20-3, KRTAP20-4, KRTAP21-1, KRTAP21-2, KRTAP21-3, KRTAP22-1, KRTAP22-2, KRTAP23-1, KRTAP24-1, KRTAP25-1, KRTAP26-1, KRTAP27-1, KRTAP6-1, KRTAP6-2, KRTAP6-3, KRTAP7-1, KRTAP8-1, KTN1, KXD1, L1CAM, LAIR1, LARP1, LARP4, LASP1, LBH, LCOR, LCORL, LDB2, LENG8, LEUTX, LGALS1, LGALS13, LGALS16, LGALS7, LGALS7B, LGI4, LGR4, LHB, LHFPL6, LILRA1, LILRA4, LILRA6, LILRB2, LILRB5, LIM2, LIMA1, LIMD2, LIN28B, LINGO1, LIPC, LIPI, LMAN1, LMO2, LMX1B, LOC102723451, LOC102723475, LOC102724023, LOC102724197, LOC102724652, LOC107983987, LOXL1, LOXL2, LOXL4, LPCAT1, LPGAT1, LPP, LRRC25, LRRC8E, LRRFIP1, LRRN3, LRTM1, LSAMP, LSM4, LSS, LTBR, LUC7L3, LY6E, LY6H, LYPD1, LYPD4, LYPLA1, LYRM9, LYSMD2, LZTS1, LZTS3, MAB21L4, MACF1, MAF, MAFA, MAFB, MAFG, MAG, MAGED1, MAGEL2, MAGT1, MAL2, MAML3, MAN1A1, MAN1A2, MAN2A1, MANEAL, MANF, MAP1B, MAP2, MAP2K2, MAP2K6, MAP3K2, MAP4, MAP4K1, MAP4K4, MAP6, MAP7D2, MAPK1, MAPK6, MAPK8IP1, MAPK8IP2, MARCHF11, MARCHF6, MARCKS, MARCKSL1, MARK2, MARVELD2, MATK, MAZ, MBD3, MBD3L1, MBD3L2, MBD3L2B, MBD3L3, MBD3L4, MBD3L5, MCEMP1, MCL1, MCUB, MDK, MDM4, MED13, MED29, MEF2B, MEGF8, MEI1, MEIOSIN, MEIS2, MET, METTL5, MEX3A, MFAP4, MGAT4B, MGMT, MGST1, MIA, MIB1, MIDN, MIF, MKLN1, MLC1, MLLT11, MLLT3, MMP15, MMP24OS, MN1, MNX1, MOB1B, MOV10L1, MPST, MPZL1, MRAP2, MSI1, MSL1, MSMO1, MT-ATP6, MT-CYB, MT-ND2, MT-ND3, MT-ND4L, MT-ND5, MT-ND6, MT1E, MT1X, MT2A, MTDH, MTHFD2, MTMR4, MTPN, MTSS1, MUC16, MXD4, MYCBP2, MYCN, MYDGF, MYEF2, MYH10, MYL6B, MYO10, MYO18B, MZT2B, N4BP2, N4BP2L2, NAA20, NACA, NACA2, NAGA, NAPA, NAPSA, NAT16, NAV1, NAV2, NBEA, NBEAL1, NBL1, NCAM1, NCKAP1, NCR1, NDN, NDUFA11, NDUFB1, NDUFB11, NDUFB7, NEBL, NEFL, NEFM, NETO1, NETO2, NEURL1B, NEXMIF, NF1, NFASC, NFILZ, NHERF1, NIBAN3, NICOL1, NIPSNAP1, NKAIN3, NKG7, NKPD1, NLRP13, NLRP4, NLRP5, NLRP7, NLRP9, NME1, NME4, NMRK1, NMRK2, NMT1, NNAT, NOL12, NOP10, NOVA1, NOVA2, NPM1, NPTN, NPTX2, NPY, NR0B1, NR2F2, NR3C1, NRAS, NREP, NRIP1, NRXN1, NSD2, NT5C3B, NT5DC2, NTF4, NTM, NTN5, NTNG2, NTPCR, NUCKS1, NUCLEOLIN, NUDT4, NUFIP2, NUPR2, NWD1, NXNL1, OAZ1, OCIAD2, ODAD1, OLIG2, ONECUT2, OPCML, OR10H2, OR10H3, OR10H4, OR11H1, OR1M1, OR2Z1, OR7A10, OR7A5, OR7C2, OR7D2, OR7D4, OR7E24, OR7G1, OR7G3, OSBPL8, OSCAR, OSM, OST4, P4HB, PABPN1, PACSIN2, PAFAH1B2, PAFAH1B3, PAK2, PALLD, PALM2AKAP2, PANK3, PAPPA2, PARP1, PARP6, PARVG, PAX4, PBRM1, PBX1, PBX2, PBX3, PCBP3, PCBP4, PCDH10, PCDH11Y, PCDH7, PCDHB2, PCM1, PCNX4, PCP4, PCSK1, PCYOX1, PDE3B, PDE4C, PDE4D, PDE5A, PDIA4, PDLIM7, PDXDC1, PDZK1, PEBP1, PEG10, PEMT, PFDN4, PGAP1, PGAP6, PGD, PGLS, PGLYRP1, PGLYRP2, PGM2L1, PGP, PGRMC1, PHACTR2, PHC2, PHETA2, PHF14, PHF20L1, PHGDH, PHKB, PHLDA1, PHLDA2, PHLDB2, PIANP, PIH1D1, PIN1, PINLYP, PIWIL3, PJA2, PKD2, PKIB, PKM, PKN1, PLAAT3, PLAGL1, PLCB4, PLCL1, PLD3, PLEKHA1, PLEKHA5, PLEKHJ1, PLEKHO1, PLIN2, PLIN3, PLIN4, PLIN5, PLPPR5, PLXDC2, PLXNA2, PLXNC1, PMAIP1, PMIS2, PNKP, PNMA3, PNMT, PNN, PODNL1, POLR2B, POMC, PON3, POTED, POTEH, POU2F2, PPA2, PPAN-P2RY11, PPIB, PPM1G, PPM1L, PPP1CB, PPP1CC, PPP1R10, PPP1R14B, PPP1R15B, PPP1R17, PPP1R1A, PPP1R9A, PPP2R5E, PPP4R3A, PPP6R1, PPY, PRAME, PRDX1, PRDX3, PREPL, PRICKLE2, PRKAR2A, PROC, PROX1, PRP4K, PRPF31, PRR13, PRR5-ARHGAP8, PRRC2B, PRRC2C, PRSS23, PRXL2A, PRY, PRY2, PSAP, PSD3, PSG1, PSG11, PSG3, PSG6, PSG7, PSG8, PSG9, PSMA7, PSMB8, PSME4, PTBP1, PTBP3, PTGR1, PTH2, PTMS, PTOV1, PTP4A2, PTPN11, PTPN20, PTPRG, PTPRU, PTTG1IP, PUM1, PUM2, PVALB, PYCR1, PYY, QDPR, QPCT, QPCTL, QPRT, QSER1, R3HDM1, RAB11A, RAB11FIP1, RAB15, RAB29, RAB3B, RAB3D, RAB4B, RABEP1, RABL6, RAC1, RAC3, RAD21, RAMP1, RAMP2, RANBP2, RAP1B, RAP2A, RAPGEF5, RASA4, RASD1, RASGRP4, RASSF6, RAX2, RB1CC1, RBBP4, RBFOX1, RBM15B, RBM25, RBM26, RBM39, RBM5, RBMX2, RBMY1A1, RBMY1B, RBMY1D, RBMY1E, RBMY1F, RBMY1J, RBP4, RCAN3, RCN1, RCN3, RDH8, REEP1, REEP2, REEP3, RELL1, RERE, RET, RETN, REV3L, REXO2, RFPL1, RFPL2, RFPL3, RFPL4A, RFPL4AL1, RFX2, RFX3, RGS12, RGS4, RHOB, RHOC, RIBC2, RIMBP2, RIMBP3, RIMBP3B, RIMBP3C, RIMS2, RIMS3, RIMS4, RIOK3, RNF130, RNF182, RNF187, RNF225, RNF8, RNMT, ROBO1, ROBO2, ROCK2, RPA3, RPL15, RPL17, RPL22L1, RPL28, RPL31, RPL36AL, RPL37, RPL37A, RPL39, RPL4, RPL5, RPS16, RPS17, RPS19, RPS25, RPS29, RPS4X, RPS6, RPS6KA3, RPS6KA6, RRBP1, RRP36, RRP7A, RSPH6A, RTBDN, RTF1, RTL1, RTN1, RTN2, RTN4RL2, RUFY3, RUNDC3A, RUNX1, RUNX1T1, RYBP, S100A11, S100A13, SALL1, SAMD11, SAMD5, SAP18, SAXO5, SBDS, SBK1, SBK2, SBK3, SBSN, SCAMP1, SCAMP5, SCAND1, SCARF2, SCD, SCD5, SCG5, SCGB2A1, SCGN, SCN1B, SCN3A, SCN3B, SCN9A, SCRN1, SCUBE1, SCYL2, SDC2, SDF2L1, SDK1, SEC14L4, SEC24D, SEC31A, SEC61A1, SEC61B, SEC61G, SEL1L, SELENOI, SEMA3A, SEMA3C, SENP5, SENP6, SEPTIN11, SEPTIN5, SEPTIN6, SEPTIN9, SERBP1, SERINC2, SERPINI1, SESN3, SESTD1, SET, SETD2, SETD5, SEZ6L2, SF3B1, SF3B2, SFPQ, SFXN1, SGCD, SGPL1, SH3BGR, SH3BP5, SH3KBP1, SH3PXD2A, SH3YL1, SHC2, SHISA2, SHISA5, SHISA8, SHISAL2B, SHOC2, SIDT2, SIGLEC12, SIGLEC14, SIGLEC5, SIGLEC7, SIGLEC8, SIGLEC9, SIGLECL1, SIGMAR1, SIM1, SIM2, SIPA1L3, SIX3, SKIC3, SKOR2, SKP1, SLC12A2, SLC17A6, SLC17A7, SLC1A4, SLC25A1, SLC25A13, SLC25A18, SLC25A37, SLC29A1, SLC29A4, SLC30A7, SLC38A1, SLC38A2, SLC39A10, SLC39A4, SLC39A6, SLC4A7, SLC4A8, SLC5A4, SLC5A5, SLC7A1, SLC7A10, SLC7A2, SLC7A8, SMAD1, SMAD5, SMAD9, SMARCA1, SMARCA2, SMARCA4, SMARCA5, SMARCAD1, SMARCC1, SMC1B, SMC2, SMCO4, SMG7, SMIM22, SMIM32, SMIM34, SMYD3, SNAP25, SNCB, SNRPE, SNX18, SOCS2, SOD1, SON, SORD, SOX11, SOX4, SP100, SPAG9, SPAST, SPATC1L, SPATS2L, SPEN, SPIN1, SPINT1, SPOCK2, SPOCK3, SPON1, SPOPL, SPP1, SPPL3, SPTAN1, SPTBN1, SQLE, SREBF2, SRM, SRP72, SRRM1, SRRM2, SRRM4, SRRM5, SRSF11, SRSF6, SSBP3, SSR1, SSTR1, SSX2IP, ST13, ST6GAL1, ST6GALNAC5, STAG2, STAP2, STARD10, STAT1, STAU1, STC1, STMN1, STMN2, STMN4, STRA6, STRBP, STRN3, STRN4, STT3B, STX3, SULT2A1, SUPT5H, SUZ12, SV2A, SYCE2, SYDE1, SYMPK, SYNCRIP, SYNDIG1L, SYNGR4, SYNJ2, SYP, SYT11, TACC2, TAF10, TAFA5, TAOK1, TARS1, TBC1D10A, TBC1D16, TBC1D22A, TBC1D4, TBL1XR1, TCAF1, TCEAL6, TCEAL7, TCN2, TCP10L, TDG, TDRD9, TEAD1, TEKTL1, TENM2, TENM3, TENT5A, TERF1, TES, TEX101, TGFB2, TGFBR1, TGIF2LY, THAP8, THSD8, TIMM29, TLCD3B, TLE3, TLE4, TLE5, TLK2, TM7SF2, TM9SF2, TM9SF3, TMBIM4, TMCC3, TMED8, TMEM109, TMEM131, TMEM132A, TMEM132B, TMEM163, TMEM176A, TMEM178B, TMEM185A, TMEM190, TMEM191C, TMEM196, TMEM221, TMEM233, TMEM238, TMEM33, TMEM59, TMEM59L, TMEM61, TMEM65, TMEM97, TMEM98, TMIGD2, TMOD1, TMOD2, TMPRSS15, TMPRSS6, TMSB10, TMSB15A, TMTC1, TMTC4, TNFAIP8, TNFRSF12A, TNFRSF13C, TNFRSF14, TNFSF9, TNKS2, TNPO1, TNRC6B, TOMM7, TOP1, TOP2B, TOR1AIP2, TOX, TOX3, TP53BP1, TP53I11, TP53I3, TP53INP1, TPGS1, TPH1, TPPP3, TPRX1, TPST2, TPTE, TPTEP2-CSNK1E, TRAF4, TRAK1, TRAPPC6A, TRIM2, TRIM23, TRIM24, TRIM28, TRIM33, TRIM44, TRIP12, TSHZ1, TSKS, TSPAN1, TSPAN5, TSPY1, TSPY10, TSPY2, TSPY3, TSPY4, TSPY8, TSPY9, TSPYL4, TSR2, TSSK2, TSSK6, TTC3, TTLL1, TTLL8, TTR, TTYH3, TUBA1A, TUBA1B, TUBB2B, TUBB4A, TULP2, TULP4, TUNAR, TUT4, TXNRD2, UBE2H, UBE2K, UBE2M, UBE2Q1, UBE2QL1, UBE2R2, UBE2S, UBE3A, UBN1, UBR4, UBTD2, UBXN4, UBXN7, UHRF1, UNC13B, UQCR10, UQCRB, USF2, USH1C, USP22, USP34, USP47, USP9Y, UTRN, VAC14, VAMP8, VARS1, VAT1, VAV2, VCAN, VCP, VCY, VCY1B, VEGFA, VEGFB, VGF, VIL1, VIM, VLDLR, VN1R4, VPREB1, VPS13A, VPS13C, VPS35, VSTM1, VTN, VWA5B2, WAC, WASF1, WASL, WDR4, WDR6, WDR62, WDR82, WDR88, WIPI1, WLS, WNK1, WNT7B, WTIP, XKR3, XPR1, XRCC5, XRN2, YBX1, YIF1B, YIPF2, YJU2, YTHDC1, YTHDF3, YWHAE, YWHAG, YWHAZ, YY1, ZBTB10, ZBTB32, ZC3H13, ZC3H3, ZDHHC14, ZFHX3, ZFP36L2, ZFP91, ZFR, ZIM3, ZKSCAN1, ZMYM2, ZMYM4, ZMYND11, ZNF14, ZNF181, ZNF20, ZNF222, ZNF224, ZNF229, ZNF253, ZNF280A, ZNF285, ZNF286A, ZNF326, ZNF333, ZNF358, ZNF383, ZNF415, ZNF416, ZNF419, ZNF429, ZNF433, ZNF44, ZNF461, ZNF462, ZNF486, ZNF492, ZNF503, ZNF506, ZNF524, ZNF541, ZNF547, ZNF559-ZNF177, ZNF560, ZNF565, ZNF578, ZNF580, ZNF582, ZNF593, ZNF600, ZNF608, ZNF613, ZNF638, ZNF664, ZNF667, ZNF701, ZNF703, ZNF711, ZNF728, ZNF729, ZNF799, ZNF823, ZNF827, ZNF829, ZNF844, ZNF85, ZNF850, ZNF878, ZNRF1, ZNRF4, ZRANB1, ZRANB2, ZRANB3, ZSCAN4, ZSCAN5B, ZSCAN5C

Column: 41587_2022_1219_MOESM6_ESM.xlsx-pseudotime_clusters_onlybeta202-Clustered_differentially_expressed_genes_along_pseudotime
Caption: the genes differentially regulated upon beta cell maturation (Supplementary Fig. 5l–m and Supplementary Table **4**)  List of genes differentially expressed across beta cell maturation pseudotime
Genes (1458): A1CF, AAK1, AASDHPPT, ABCF1, ABHD17A, ABHD3, ABLIM1, ACAP3, ACAT1, ACAT2, ACBD3, ACLY, ACTB, ACTG1, ACTR2, ACVR1C, ACVR2B, ADAM10, ADAMTS5, ADAR, ADCY1, ADCYAP1, ADGRL1, ADISSP, ADNP, ADRA2A, AFDN, AFF4, AGFG1, AGO3, AGPAT1, AGPAT4, AGPAT5, AHCY, AKAIN1, AKAP11, AKAP9, AKIRIN1, AKT1, ALCAM, ALDH7A1, ALDOA, AMBP, AMIGO2, AMN, ANGPT2, ANK2, ANKIB1, ANKRD11, ANKRD13B, ANKRD17, ANKRD50, ANKRD6, ANKS1B, ANKS4B, ANO6, ANXA11, ANXA2, ANXA5, ANXA6, ANXA7, AP1G1, AP2A2, AP2B1, AP3D1, APC, APOA2, APOB, APOBEC2, APOC1, APOC3, APOE, APOOL, AQP3, ARCN1, ARFGEF3, ARGLU1, ARHGAP26, ARHGAP35, ARHGAP5, ARHGAP6, ARHGEF7, ARID1A, ARID1B, ARID3A, ARIH1, ARL10, ARL5B, ARRB1, ARRDC4, ASAP1, ASCL1, ASCL2, ASH1L, ASIC1, ASIC4, ASNS, ASPH, ATF4, ATF7IP, ATOSA, ATP11A, ATP13A3, ATP2A2, ATP2B1, ATP2B4, ATP5F1E, ATP5ME, ATP5MF, ATP5MJ, ATP5MK, ATP6V1A, ATP6V1E1, ATP9A, ATRX, ATXN7L3B, AUTS2, B2M, B3GALT1, B4GALT5, BAALC, BACE1, BAG6, BASP1, BAZ1B, BAZ2B, BBLN, BCAM, BCLAF1, BDP1, BID, BIRC6, BLVRB, BMP5, BPNT2, BPTF, BRD3, BRD4, BRI3, BRI3BP, BRINP1, BTBD17, BTBD3, BTG1, BTG3, C12orf57, C14orf132, C1QL1, C1orf122, C5orf24, C6orf62, CACNA2D1, CACNA2D3, CACNG4, CADM3, CADM4, CADPS, CALB2, CALCA, CALM2, CALR, CALY, CAMK1D, CAMK2N1, CAMSAP2, CAMSAP3, CAND1, CANX, CAPN2, CAPNS1, CAPRIN1, CAPZA1, CASK, CASTOR2, CBX3, CBX5, CBX6, CCAR1, CCBE1, CCDC112, CCDC28A, CCDC28B, CCDC50, CCDC88A, CCNY, CCSER1, CCT2, CD14, CD24, CD276, CD5, CD63, CD72, CD74, CD81, CD9, CDC34, CDC42, CDC42BPB, CDH1, CDH2, CDH4, CDH8, CDK12, CDK16, CDK6, CDKAL1, CDKN1A, CDKN2A, CDKN2C, CDV3, CEBPD, CELF1, CELF2, CELF3, CELF4, CEND1, CENPV, CEP170, CEP350, CERS4, CERS6, CERT1, CFAP95, CFL1, CHCHD2, CHD4, CHD7, CHD8, CHD9, CHGA, CHGB, CHM, CHML, CHODL, CHP1, CHRNA3, CHRNA5, CHRNB4, CHST9, CIBAR2, CIRBP, CKB, CLASP2, CLCN3, CLCN4, CLCN5, CLEC11A, CLPTM1L, CLSTN2, CLSTN3, CLTC, CMIP, CNBP, CNIH2, CNKSR3, CNRIP1, CNTN4, COPA, COPB1, COPS9, COTL1, COX17, COX5A, COX7A1, COX7A2L, COX7B, COXFA4, COXFA4L3, CPD, CPE, CPEB4, CPNE1, CPSF2, CREB5, CRIP2, CRMP1, CRYBA2, CRYBB2, CRYL1, CSDE1, CSGALNACT1, CSNK1A1, CSNK1E, CSRNP3, CTBP2, CTDNEP1, CTNNB1, CTNND2, CTSB, CTSF, CTSV, CTSZ, CTXN1, CUL3, CXADR, CXCL12, CXCR4, CYB5R1, CYSTM1, CYYR1, DAAM1, DBN1, DBNDD1, DCAF7, DCC, DCLK1, DCTN4, DCX, DDAH2, DDB1, DDC, DDIT4, DDX17, DDX21, DDX3X, DDX46, DDX52, DDX6, DENR, DEPP1, DHCR24, DHRS7, DHX36, DHX40, DHX9, DICER1, DIPK1B, DIXDC1, DKK3, DLG5, DLGAP4, DLK1, DLL3, DMTN, DMWD, DNAJB11, DNAJC10, DNAJC12, DNMT3A, DOK4, DPEP1, DPP10, DPP6, DPYSL2, DPYSL5, DSP, DST, DSTN, DTNA, DUSP16, DUSP4, DUSP8, DUT, DVL3, DYNC1H1, DYNC1I2, DYNC1LI2, DYNLT3, DYRK1B, EBF1, EBP, EDARADD, EDEM3, EDIL3, EDN3, EEF1A1, EEF1A2, EFNA3, EGFL7, EID2, EIF2AK2, EIF3A, EIF3B, EIF3H, EIF4A1, EIF4A2, EIF4EBP2, EIF4G1, EIF4G2, EIF4G3, EIF5A, EIF5B, ELAVL2, ELAVL3, ELL2, ELOVL4, ELOVL5, EMP3, ENAH, ENC1, ENHO, ENO1, EP300, EPM2AIP1, EPN1, EPS15, ERC1, ERGIC3, ERO1B, ESD, ETNK1, ETV1, EVA1B, EVL, EXOC5, EXOC7, EXOSC6, F10, F12, FABP3, FABP5, FADS1, FADS2, FAM131B, FAM13C, FAM162A, FAM227A, FAM50A, FAM89B, FARP1, FASN, FAT3, FBLIM1, FBXW11, FCGRT, FEM1B, FEV, FFAR1, FFAR4, FGD4, FGF12, FGFR4, FIGN, FJX1, FKBP10, FKBP1A, FKBP1B, FKBP2, FKBP8, FLYWCH2, FMNL2, FNBP1L, FNDC3A, FNDC5, FNIP2, FOXA1, FOXA2, FOXO1, FOXO3, FOXP1, FOXP2, FOXP4, FRMPD4, FRY, FSCN1, FSD1, FSTL5, FTCD, FTH1, FUS, FXYD2, FXYD5, FXYD6, FYN, FZD1, FZD3, G3BP2, G6PC2, GABBR2, GABRB3, GAD2, GADD45B, GAL3ST1, GALNT1, GALNT14, GAP43, GAS2L3, GBA2, GCG, GCH1, GCNT1, GDAP1, GDAP1L1, GDF11, GEM, GFPT1, GGH, GHRH, GLCCI1, GLG1, GLS, GLTPD2, GLYCTK, GNAI2, GNAO1, GNAQ, GNAS, GNB1, GNB2, GNG3, GNG7, GNS, GOLGB1, GOLM1, GOPC, GPBAR1, GPC2, GPC3, GPC6, GPM6A, GPR137C, GPR160, GPRIN3, GPX3, GPX4, GPX7, GRIA4, GRIN3A, GRK5, GSE1, GSK3A, GSK3B, GSN, GSPT1, GSTO1, GSTO2, GTF2I, GUCY1A2, H1-10, H2AC25, H2AC6, H2AC8, H3-3A, H4C3, HACD2, HACD3, HADH, HAPSTR1, HCN1, HDAC2, HDGF, HDGFL3, HDLBP, HECTD1, HECTD4, HEPACAM2, HEXB, HIBADH, HIPK2, HLA-A, HLA-B, HLA-C, HLA-E, HM13, HMGA1, HMGB2, HMGCR, HMGCS1, HNF4A, HNRNPA0, HNRNPA3, HNRNPAB, HNRNPD, HNRNPH1, HNRNPU, HNRNPUL1, HOOK1, HPCA, HPRT1, HRK, HS3ST1, HS3ST5, HS6ST2, HSBP1L1, HSP90B1, HSPA4, HSPA5, HSPB1, HSPBP1, HSPH1, HTATSF1, HUWE1, HYOU1, IAPP, IBTK, ID1, ID3, IDH1, IDH2, IER3, IER3IP1, IFI6, IGDCC3, IGF1R, IGF2, IGF2BP1, IGF2BP2, IGF2BP3, IGFBP2, IGFBP3, IGFBP5, IGFBP7, IGFBPL1, IGSF9, IL20RA, ILF3, IMMP2L, INA, INHBB, INPP5F, INS, INSM1, IPO9, IRAK1, IREB2, IRF2BP2, IRF2BPL, IRGQ, ISCU, ISL1, ISOC2, ISX, ITGA1, ITGB1, ITGB8, ITM2A, JARID2, JMJD1C, JPT1, JUN, JUNB, JUND, JUP, KALRN, KANSL1, KCNB2, KCNH6, KCNK1, KCNK17, KCNMA1, KCTD12, KCTD16, KDM5A, KDM5B, KDM6B, KHDRBS1, KHSRP, KIAA1549, KIAA1549L, KIDINS220, KIF12, KIF19, KIF1A, KIF1B, KIF21A, KIF3A, KIF3C, KIF5A, KIF5B, KIF5C, KLC1, KLF6, KLHDC8B, KLHL23, KLHL9, KMT2A, KMT2C, KMT5B, KPNA2, KPNA3, KPNA4, KPNB1, KRT19, KRT8, KTN1, L1CAM, LARP1, LARP4, LASP1, LBH, LCOR, LCORL, LDB2, LENG8, LGR4, LHFPL6, LIMA1, LIMD2, LIN28B, LINGO1, LIPC, LMAN1, LMO2, LMX1B, LOXL1, LOXL2, LOXL4, LPCAT1, LPGAT1, LPP, LRRFIP1, LRRN3, LRTM1, LSAMP, LSS, LTBR, LUC7L3, LY6E, LY6H, LYPD1, LYPLA1, LYRM9, LYSMD2, LZTS1, LZTS3, MAB21L4, MACF1, MAF, MAFA, MAFB, MAFG, MAGED1, MAGEL2, MAGT1, MAL2, MAML3, MAN1A1, MAN1A2, MAN2A1, MANEAL, MANF, MAP1B, MAP2, MAP2K2, MAP2K6, MAP3K2, MAP4, MAP4K4, MAP6, MAP7D2, MAPK1, MAPK6, MAPK8IP1, MAPK8IP2, MARCHF11, MARCHF6, MARCKS, MARCKSL1, MARK2, MARVELD2, MAZ, MBD3, MCL1, MCUB, MDK, MDM4, MED13, MEGF8, MEIS2, MET, METTL5, MEX3A, MFAP4, MGAT4B, MGMT, MGST1, MIB1, MIDN, MIF, MKLN1, MLLT11, MLLT3, MMP15, MMP24OS, MNX1, MOB1B, MPST, MPZL1, MRAP2, MSI1, MSL1, MSMO1, MT-ATP6, MT-CYB, MT-ND2, MT-ND3, MT-ND4L, MT-ND5, MT-ND6, MT1E, MT1X, MT2A, MTDH, MTHFD2, MTMR4, MTPN, MTSS1, MXD4, MYCBP2, MYCN, MYEF2, MYH10, MYL6B, MYO10, MZT2B, N4BP2, N4BP2L2, NAA20, NACA, NACA2, NAPA, NAT16, NAV1, NAV2, NBEA, NBEAL1, NBL1, NCAM1, NCKAP1, NDN, NDUFB1, NDUFB11, NEBL, NEFL, NEFM, NETO1, NETO2, NEURL1B, NEXMIF, NF1, NFASC, NHERF1, NICOL1, NIPSNAP1, NKAIN3, NME1, NME4, NMRK1, NMT1, NNAT, NOP10, NOVA1, NOVA2, NPM1, NPTN, NPTX2, NPY, NR0B1, NR2F2, NR3C1, NRAS, NREP, NRIP1, NRXN1, NSD2, NT5C3B, NT5DC2, NTM, NTNG2, NTPCR, NUCKS1, NUCLEOLIN, NUDT4, NUFIP2, NUPR2, OAZ1, OCIAD2, ONECUT2, OPCML, OSBPL8, OST4, P4HB, PABPN1, PAFAH1B2, PAFAH1B3, PAK2, PALLD, PANK3, PAPPA2, PARP1, PARP6, PAX4, PBRM1, PBX1, PBX2, PBX3, PCBP4, PCDH10, PCDH7, PCDHB2, PCM1, PCNX4, PCP4, PCSK1, PCYOX1, PDE3B, PDE4D, PDE5A, PDIA4, PDLIM7, PDXDC1, PDZK1, PEBP1, PEG10, PEMT, PFDN4, PGAP1, PGAP6, PGD, PGLS, PGM2L1, PGP, PGRMC1, PHACTR2, PHC2, PHF14, PHF20L1, PHGDH, PHKB, PHLDA1, PHLDA2, PHLDB2, PIANP, PJA2, PKD2, PKIB, PKM, PKN1, PLAAT3, PLAGL1, PLCB4, PLCL1, PLD3, PLEKHA1, PLEKHA5, PLEKHJ1, PLEKHO1, PLIN2, PLIN3, PLPPR5, PLXDC2, PLXNA2, PLXNC1, PMAIP1, PNMA3, PNMT, PNN, POLR2B, POMC, PON3, POU2F2, PPA2, PPIB, PPM1G, PPM1L, PPP1CB, PPP1CC, PPP1R10, PPP1R14B, PPP1R15B, PPP1R17, PPP1R1A, PPP1R9A, PPP2R5E, PPP4R3A, PPP6R1, PPY, PRDX1, PRDX3, PREPL, PRICKLE2, PRKAR2A, PROC, PROX1, PRP4K, PRR13, PRRC2B, PRRC2C, PRSS23, PRXL2A, PSAP, PSD3, PSMA7, PSMB8, PSME4, PTBP1, PTBP3, PTGR1, PTMS, PTOV1, PTP4A2, PTPN11, PTPN20, PTPRG, PTPRU, PTTG1IP, PUM1, PUM2, PYCR1, PYY, QDPR, QPCT, QPRT, QSER1, R3HDM1, RAB11A, RAB11FIP1, RAB15, RAB29, RAB3B, RAB3D, RABEP1, RABL6, RAC1, RAC3, RAD21, RAMP1, RAMP2, RANBP2, RAP1B, RAP2A, RAPGEF5, RASA4, RASD1, RASSF6, RB1CC1, RBBP4, RBFOX1, RBM15B, RBM25, RBM26, RBM39, RBM5, RBMX2, RBP4, RCAN3, RCN1, REEP1, REEP2, REEP3, RELL1, RERE, RET, REV3L, REXO2, RFX3, RGS12, RGS4, RHOB, RHOC, RIMBP2, RIMS2, RIMS3, RIMS4, RIOK3, RNF130, RNF182, RNF187, RNF8, RNMT, ROBO1, ROBO2, ROCK2, RPA3, RPL15, RPL17, RPL22L1, RPL28, RPL31, RPL36AL, RPL37, RPL37A, RPL39, RPL4, RPL5, RPS17, RPS19, RPS25, RPS29, RPS4X, RPS6, RPS6KA3, RPS6KA6, RRBP1, RRP36, RTBDN, RTF1, RTL1, RTN1, RTN2, RTN4RL2, RUFY3, RUNDC3A, RUNX1T1, RYBP, S100A11, S100A13, SALL1, SAMD11, SAMD5, SAP18, SBDS, SBK1, SCAMP1, SCAMP5, SCAND1, SCD, SCD5, SCG5, SCGB2A1, SCGN, SCN1B, SCN3A, SCN3B, SCN9A, SCRN1, SCYL2, SDC2, SDF2L1, SDK1, SEC24D, SEC31A, SEC61A1, SEC61B, SEC61G, SEL1L, SELENOI, SEMA3A, SEMA3C, SENP5, SENP6, SEPTIN11, SEPTIN6, SEPTIN9, SERBP1, SERINC2, SERPINI1, SESN3, SESTD1, SET, SETD2, SETD5, SEZ6L2, SF3B1, SF3B2, SFPQ, SFXN1, SGCD, SGPL1, SH3BP5, SH3KBP1, SH3PXD2A, SH3YL1, SHC2, SHISA2, SHISA5, SHISAL2B, SHOC2, SIDT2, SIGMAR1, SIM1, SIPA1L3, SIX3, SKIC3, SKOR2, SKP1, SLC12A2, SLC17A6, SLC1A4, SLC25A1, SLC25A13, SLC25A37, SLC29A1, SLC29A4, SLC30A7, SLC38A1, SLC38A2, SLC39A10, SLC39A4, SLC39A6, SLC4A7, SLC4A8, SLC7A1, SLC7A2, SLC7A8, SMAD1, SMAD5, SMAD9, SMARCA1, SMARCA2, SMARCA4, SMARCA5, SMARCAD1, SMARCC1, SMC2, SMCO4, SMG7, SMIM22, SMIM32, SMYD3, SNAP25, SNCB, SNRPE, SNX18, SOCS2, SOD1, SON, SORD, SOX11, SOX4, SP100, SPAG9, SPAST, SPATC1L, SPATS2L, SPEN, SPIN1, SPINT1, SPOCK2, SPOCK3, SPON1, SPOPL, SPP1, SPPL3, SPTAN1, SPTBN1, SQLE, SREBF2, SRM, SRP72, SRRM1, SRRM2, SRRM4, SRSF11, SRSF6, SSBP3, SSR1, SSTR1, SSX2IP, ST13, ST6GAL1, ST6GALNAC5, STAG2, STARD10, STAT1, STAU1, STC1, STMN1, STMN2, STMN4, STRA6, STRBP, STRN3, STRN4, STT3B, STX3, SUPT5H, SUZ12, SV2A, SYMPK, SYNCRIP, SYNDIG1L, SYNGR4, SYNJ2, SYP, SYT11, TACC2, TAF10, TAFA5, TAOK1, TARS1, TBC1D16, TBC1D22A, TBC1D4, TBL1XR1, TCAF1, TCEAL6, TCEAL7, TCN2, TDG, TDRD9, TEAD1, TENM2, TENM3, TENT5A, TERF1, TES, TGFB2, TGFBR1, TLCD3B, TLE3, TLE4, TLE5, TLK2, TM7SF2, TM9SF2, TM9SF3, TMBIM4, TMCC3, TMED8, TMEM109, TMEM131, TMEM132A, TMEM132B, TMEM163, TMEM176A, TMEM178B, TMEM185A, TMEM190, TMEM196, TMEM233, TMEM238, TMEM33, TMEM59, TMEM59L, TMEM61, TMEM65, TMEM97, TMEM98, TMOD1, TMOD2, TMPRSS6, TMSB10, TMSB15A, TMTC1, TMTC4, TNFAIP8, TNFRSF12A, TNFRSF14, TNKS2, TNPO1, TNRC6B, TOMM7, TOP1, TOP2B, TOR1AIP2, TOX, TOX3, TP53BP1, TP53I11, TP53I3, TP53INP1, TPGS1, TPH1, TPPP3, TRAF4, TRAK1, TRIM2, TRIM23, TRIM24, TRIM28, TRIM33, TRIM44, TRIP12, TSHZ1, TSPAN1, TSPAN5, TSPYL4, TSR2, TTC3, TTR, TTYH3, TUBA1A, TUBA1B, TUBB2B, TUBB4A, TULP4, TUNAR, TUT4, UBE2H, UBE2K, UBE2M, UBE2Q1, UBE2QL1, UBE2R2, UBE2S, UBE3A, UBN1, UBR4, UBTD2, UBXN4, UBXN7, UNC13B, UQCR10, UQCRB, USF2, USH1C, USP22, USP34, USP47, USP9Y, UTRN, VAC14, VAMP8, VARS1, VAT1, VAV2, VCAN, VCP, VEGFA, VEGFB, VGF, VIL1, VIM, VLDLR, VPS13A, VPS13C, VPS35, VTN, VWA5B2, WAC, WASF1, WASL, WDR6, WDR82, WIPI1, WLS, WNK1, XPR1, XRCC5, XRN2, YBX1, YTHDC1, YTHDF3, YWHAE, YWHAG, YWHAZ, YY1, ZBTB10, ZC3H13, ZC3H3, ZDHHC14, ZFHX3, ZFP36L2, ZFP91, ZFR, ZKSCAN1, ZMYM2, ZMYM4, ZMYND11, ZNF286A, ZNF326, ZNF358, ZNF462, ZNF503, ZNF580, ZNF593, ZNF608, ZNF638, ZNF664, ZNF703, ZNF711, ZNF827, ZNRF1, ZRANB1, ZRANB2, ZRANB3
